Source: Rummagene, which extracts columns of genes from supplementary tables. Genes are given as human symbols even where the study used another organism, and not in the table's order.

Genes (9): APC, BRCA1, BRCA2, EPCAM, MLH1, MSH2, MSH6, MUTYH, PMS2
Column: 12885_2015_Article_1224.pdf-4-Gene

Paper: PMC4391687
